Gene lists read by software from the paper's tables and supplementary files (Rummagene). Names were converted to human gene symbols, whatever the organism studied; row order is not kept.

Genes (1174): AARS1, ABAT, ABCB1, ABHD13, ACER1, ACER3, ACTA1, ACTA2, ACTC1, ACTG2, ACTR3B, ADAM12, ADAM17, ADAM8, ADAMTS3, ADAMTS8, ADAMTSL2, ADD3, ADGRF4, ADH1B, ADIPOR1, ADK, ADRM1, AFAP1L2, AGRN, AHCY, AHNAK, AHR, AHSA1, AKR1A1, AKR1D1, ALG14, ALX1, AMD1, AMFR, AMOTL2, ANAPC1, ANAPC7, ANKFN1, ANKRA2, ANKRD49, ANKRD9, ANKS1B, ANLN, ANPEP, ANXA5, AP1M1, AP2M1, AP3M2, APCDD1, APOO, AQP9, AQR, ARAP3, ARF6, ARHGAP26, ARHGAP28, ARHGDIB, ARHGEF17, ARID1A, ARL16, ARL5B, ARL6IP5, ARMC7, ARNT, ARPC2, ARPC4, ASB4, ASF1A, ASL, ASPA, ASPM, ASTL, ATAD3A, ATF4, ATG16L1, ATG3, ATIC, ATL1, ATOX1, ATP1B3, ATP23, ATP2B1, ATP4B, ATP5F1C, ATP5ME, ATP5MF, ATP5PD, ATP6V0B, ATP6V0C, ATP6V0D1, ATP6V1A, ATP6V1C1, ATP6V1D, AXIN2, B3GALNT2, B3GNT2, B3GNT7, B9D1, BAG1, BBS12, BCCIP, BDP1, BLOC1S5, BMP5, BRCC3, BRD7, BRF1, BRI3BP, BUB3, BUD31, BYSL, BZW1, C1QC, C1QTNF2, C1QTNF8, C4A, CACNA1H, CACNA2D3, CACYBP, CAMP, CAPN6, CARD9, CARS1, CASP3, CASR, CAT, CBFB, CBS, CCDC12, CCDC134, CCDC28A, CCND1, CCNE1, CCNF, CCNH, CCNL1, CCT2, CCT5, CCT8, CD164, CD69, CDC25A, CDC27, CDC7, CDH11, CDH13, CDH5, CDKAL1, CDKN3, CEBPG, CENPC, CENPH, CENPQ, CENPU, CEP112, CEP41, CEP43, CEP70, CEP85, CEP95, CEPT1, CER1, CETN2, CETN3, CFAP20, CFAP251, CHAD, CHAF1B, CHCHD3, CHCHD4, CHD9, CHMP5, CHRDL1, CHRNB4, CKAP2L, CKAP4, CKB, CKMT1A, CKS2, CLEC3B, CLOCK, CLTCL1, CMTM8, CNBP, CNGB1, CNGB3, CNIH4, CNTFR, CNTN2, COL14A1, COL1A2, COL2A1, COL4A6, COMTD1, COPB1, COPE, COPS3, COPS4, COPS8, COQ6, COTL1, COX7A2L, COXFA4, CRABP1, CRCP, CREB3L2, CRIM1, CRLS1, CRMP1, CRYBB3, CRYZL1, CSE1L, CSRP1, CTH, CTNNA2, CTNNB1, CTSB, CTSH, CUL4B, CWF19L1, CXADR, CXCR4, CXCR5, CXXC5, CYB5A, CYP17A1, CYP2C18, CYP51A1, DAD1, DAPK3, DARS1, DARS2, DBH, DBI, DBX2, DCK, DCLK3, DCTD, DCTN4, DCTN6, DCUN1D5, DDR2, DDX21, DECR1, DEK, DENND2C, DENR, DEPTOR, DERA, DERL2, DHFR, DHX33, DHX35, DHX40, DIRAS2, DLG1, DLGAP3, DLX1, DMAC2L, DMXL1, DNAH1, DNAJA2, DNAJA4, DNAJB6, DNAJC15, DNAJC17, DNAJC24, DNMT3A, DNMT3B, DOK3, DPAGT1, DPF2, DPH3, DPH7, DPM1, DPM2, DPY30, DRC4, DRD3, DRGX, DSN1, DUSP4, DYNC1I2, DYNLT1, DYNLT2, EBNA1BP2, EDEM3, EDF1, EDNRB, EEF1D, EIF1B, EIF2AK1, EIF2B4, EIF2S1, EIF2S2, EIF3A, EIF3D, EIF3L, EIF4A2, EIF4E, EIF4G2, ELAVL1, ELMO3, ELMOD1, ELN, ELOVL1, ELOVL5, EME1, EMG1, EMP2, EOGT, EOMES, EPDR1, EPHA1, EPRS1, EPS8L2, ERGIC2, ERI3, ERLIN2, ERO1A, ESRP1, ETF1, EVPL, EVX1, EXOSC7, EXOSC9, EZH2, EZR, F13A1, F8, FABP3, FABP5, FABP6, FABP7, FAF2, FAHD1, FAM234A, FANCI, FASLG, FASTKD2, FAT4, FBXL5, FBXO3, FBXO5, FCF1, FEZF2, FGFBP1, FGFR1, FGFR2, FH, FKBP4, FMR1, FNTA, FOXK1, FOXO4, FSCN1, FUNDC2, FUT8, FXN, G3BP1, GAD2, GALK1, GALNT1, GALNT3, GAR1, GATA5, GATB, GATD1, GBF1, GBP6, GCAT, GCLM, GDI2, GEMIN4, GEMIN5, GGPS1, GJA9, GJB1, GLI3, GLRX3, GLRX5, GMIP, GNAI3, GNAT1, GNG10, GNPDA1, GNPNAT1, GOLGB1, GOLPH3, GOT1, GOT2, GPATCH3, GPBP1L1, GPC4, GPC6, GPN3, GPR146, GPR162, GPR183, GPR34, GPR37L1, GPR39, GPS1, GPSM2, GRID1, GRIN3A, GRPEL1, GRSF1, GRTP1, GSTK1, GTF2A2, GTF2E2, GUCY2C, H1-2, HADH, HADHA, HADHB, HAND2, HAUS2, HBA2, HBZ, HDAC8, HEATR1, HELLS, HERC4, HES1, HEXB, HINT1, HMGCS1, HNF1A, HNRNPH3, HNRNPLL, HNRNPR, HOMER3, HORMAD1, HOXB3, HOXD8, HPCAL4, HPRT1, HPSE, HRAS, HRH3, HSBP1, HSP90B1, HSPA14, HSPA1A, HSPA5, HTR3A, HTR5A, HYAL1, HYAL2, HYOU1, IFT27, IFT52, IGF2BP1, IGFBP2, IGFBP5, IKBKE, IL10RB, IL1R2, ILF2, ILKAP, IMMP1L, IMMT, IMPACT, INO80, INTS6, IPO5, IPO9, IQUB, IRF6, ITIH6, ITM2A, ITPA, JAM3, JAZF1, JPT1, KANK1, KAT2A, KCNA4, KCNE3, KCNK1, KCNK9, KCTD16, KCTD20, KDM1A, KDR, KHDRBS3, KIF2C, KIFAP3, KIFC3, KIN, KLC4, KLHDC2, KLHL10, KLHL2, KNTC1, KRT14, KRT19, KTI12, KY, LAMB2, LAMP2, LARS1, LCA5, LCP1, LDB2, LIMD1, LIMS1, LIN28A, LIN28B, LINGO1, LONP1, LONRF3, LOXL1, LPL, LRIG3, LRP1, LRRN2, LSM10, LSM3, LSM8, LTV1, LY6E, LY75, LYAR, LYPLA2, LZTFL1, MACROH2A2, MAD2L1, MAF, MAFF, MAGOH, MAK16, MAP1LC3A, MAPK12, MAPK15, MBOAT4, MCAT, MCM5, MCRS1, MDFI, MDH1, MDH2, MDK, MED12L, MED27, MED30, MED31, MED6, MED8, MEF2A, METRNL, METTL2B, METTL8, MFGE8, MGA, MGAT5B, MGLL, MGST1, MME, MMP3, MNAT1, MND1, MOCS2, MORC3, MPO, MPZL3, MRAS, MRM3, MRPL14, MRPL15, MRPL18, MRPL19, MRPL21, MRPL23, MRPL27, MRPL32, MRPL38, MRPL41, MRPL46, MRPL48, MRPS18A, MRPS21, MRPS23, MRPS25, MRPS26, MRPS27, MRPS28, MRPS31, MRPS33, MRPS9, MRTO4, MTARC2, MTCH2, MTG2, MTHFR, MTMR7, MTX2, MXRA8, MYBBP1A, MYCBP, MYH9, MYL1, MYL2, MYL3, MYL9, MYLK, MYO1C, MYO1F, NACA, NACAD, NAE1, NAV2, NAXE, NBL1, NCBP2, NDC80, NDRG1, NDUFA1, NDUFA12, NDUFA5, NDUFAF5, NDUFB10, NDUFB3, NDUFB4, NDUFB8, NDUFB9, NDUFS6, NDUFV2, NEIL2, NENF, NF2, NFYC, NGEF, NHERF2, NHERF4, NHLH1, NHLRC2, NIF3L1, NIPAL1, NIT2, NKAIN2, NKX2-6, NME3, NOCT, NOL12, NOL8, NOM1, NOX3, NPM1, NPM3, NPY5R, NR2F2, NSDHL, NSMCE1, NT5DC1, NT5DC2, NTAN1, NTN1, NTN4, NTRK1, NTSR1, NUAK2, NUCB2, NUDC, NUDT2, NUP155, NUP35, NUP37, NUP62, NUP85, NUP93, NXNL2, NXPH3, NXT2, OAF, OAT, OAZ1, OCRL, ODC1, OGDHL, OLFM1, OPN4, OPRD1, OPRK1, OR5AS1, ORC4, OSBPL5, OTUD7B, OXNAD1, OXTR, P2RY14, PAICS, PARS2, PAXBP1, PAXIP1, PBK, PCBD2, PCNA, PCNP, PCSK6, PDAP1, PDCD10, PDCD4, PDCD6, PDCL, PDE10A, PDHB, PDIA4, PDRG1, PDSS2, PEAK1, PEBP1, PEMT, PES1, PEX11A, PEX13, PEX16, PFKFB4, PFKL, PGD, PGK1, PGM1, PHKB, PHPT1, PIF1, PIGO, PIGP, PIGS, PIP4P2, PITPNM1, PITX2, PKM, PKP4, PLCH1, PLEKHA5, PLEKHF1, PLK3, PLPP3, PMPCA, PNLIP, PNO1, POC1A, POLB, POLR1E, POLR2C, POLR2D, POLR2E, POLR2F, POLR2H, POLR2L, POLR3F, POM121, POMP, POP5, POT1, POU3F1, PPA1, PPID, PPIE, PPIH, PPP1CC, PPP1R10, PPP1R7, PPP2CB, PRDX4, PRELID1, PRIM1, PRKAR2B, PRMT7, PRMT8, PRPF38A, PRPF6, PRPSAP2, PRR16, PSAP, PSAT1, PSMA3, PSMA7, PSMB3, PSMB4, PSMC1, PSMC2, PSMC5, PSME3, PSMG2, PTGER4, PTGES, PTPRF, PTPRK, PUM2, PUS1, PUS3, PUSL1, PYCR2, PYCR3, PYGL, RAB11B, RAB20, RAB2A, RAB33A, RAB43, RAB5A, RAB5C, RAB7A, RAB9A, RAD1, RAD23B, RAD51, RAD51C, RAF1, RAN, RANBP1, RANGAP1, RAP1A, RAP1GAP, RBKS, RBM15, RBM26, RBX1, RCL1, RDM1, RELB, RERE, RESF1, REXO1, REXO2, RFC4, RHBDF1, RHOB, RHOBTB2, RIF1, RILP, RIOK1, RIOK2, RLIM, RNF122, RNF128, RNF19B, RNF214, RNH1, RNMT, RNPEP, RNPS1, ROR1, RPAP3, RPL10A, RPL15, RPL17, RPL22, RPL23, RPL27A, RPL31, RPL32, RPL35, RPL35A, RPL36, RPL4, RPL5, RPL6, RPL7, RPL7L1, RPL9, RPLP0, RPLP2, RPN1, RPN2, RPP30, RPS11, RPS13, RPS15, RPS16, RPS20, RPS23, RPS25, RPS27L, RPS29, RPS4X, RPS6KA5, RPS8, RPSA, RRAGA, RRAS2, RRP15, RRP9, RSPO3, RSRC1, RSU1, RTKN2, RTRAF, RUFY1, RWDD2B, RWDD4, S100A11, SAG, SAP18, SAP30, SAR1A, SAT1, SBDS, SBNO2, SCARB2, SCARF1, SCFD1, SCN4B, SCNN1G, SCP2, SCRIB, SDAD1, SDC4, SDCCAG8, SDHAF3, SDHB, SEC11A, SEC11C, SEC16B, SEC22A, SEC23A, SEC23B, SEC61A1, SEC61B, SECISBP2, SELENOK, SELENON, SEMA5A, SEMA6D, SERINC3, SF3A2, SF3A3, SF3B1, SF3B4, SFPQ, SFRP2, SFRP4, SFTPA2, SFXN4, SGK2, SH2B2, SH2D3C, SH3YL1, SHMT1, SIKE1, SKIC8, SKP1, SLC13A2, SLC16A1, SLC16A10, SLC19A1, SLC25A15, SLC25A33, SLC25A38, SLC25A4, SLC25A6, SLC26A5, SLC27A4, SLC29A1, SLC2A1, SLC2A3, SLC31A1, SLC34A2, SLC35D1, SLC35F1, SLC41A1, SLC4A1AP, SLC5A1, SLC7A10, SLC7A14, SLC7A3, SLCO2A1, SMARCAL1, SMG7, SMPD4, SNAI2, SNAP23, SNAPC1, SNCAIP, SNIP1, SNN, SNRNP40, SNRPA1, SNRPG, SNW1, SOD2, SOS2, SOX1, SOX4, SOX9, SP4, SPAM1, SPART, SPATA17, SPHK1, SPRY2, SRM, SRP14, SRPX2, SRSF2, SRSF3, SSBP2, SSR1, SSR2, SSR3, SSRP1, SSTR2, SSU72, ST14, ST6GALNAC3, ST8SIA1, ST8SIA2, STAG2, STRAP, STX18, STX1A, SUCLG2, SUPT6H, SURF4, SYT12, SYT8, TAB2, TAF15, TAF1B, TAGLN3, TARS3, TAS2R7, TBC1D13, TBC1D22B, TBCE, TBL1X, TBL2, TBP, TBX4, TCF3, TCP1, TCP11L1, TDG, TDP1, TDRD9, TERF2IP, TFG, TGFB3, THOC5, TIMM44, TIPE1, TIPIN, TLK2, TLNRD1, TLX1, TM2D2, TMA7, TMC3, TMC6, TMCC2, TMCO1, TMCO6, TMED10, TMEFF1, TMEFF2, TMEM14A, TMEM35A, TMPRSS11E, TMPRSS6, TMPRSS9, TMX2, TMX3, TNFRSF6B, TNFSF15, TNNC1, TNPO1, TNXB, TOM1, TOM1L2, TOMM7, TOP1MT, TOX2, TP53BP1, TP73, TPI1, TPM1, TPRKB, TRAF3IP2, TRAF7, TRAM1, TRAPPC12, TRAPPC2, TRAPPC2L, TRAPPC4, TRIM13, TRIP13, TRUB1, TSN, TSNAX, TSPAN13, TSPAN6, TSPAN8, TTC27, TTC6, TTLL7, TUBA1B, TUBA1C, TUBA3D, TUBB4B, TXNDC16, TXNDC5, TXNL1, TXNL4B, TXNRD3, TYMS, U2AF1, UBA3, UBE2D2, UBE2F, UBE2L3, UBE2T, UBE2Z, UBE3B, UBXN10, UBXN4, UCHL3, UCK1, UEVLD, UGDH, UMODL1, UNC13D, UNC5C, UQCRFS1, UROD, UROS, USH2A, USP3, USP37, USP44, USP5, UTP11, UTP14A, UTP15, UTP3, VAX1, VBP1, VCP, VPS29, VPS37C, VRK1, VSX1, VTA1, VTN, VWF, WASF3, WDR12, WDR33, WDR53, WIPI1, WNT10A, WTIP, XBP1, XPNPEP1, XPOT, XPR1, YARS1, YARS2, YIPF3, YIPF5, YWHAH, ZDHHC9, ZMPSTE24, ZNF207, ZNF326, ZNF335, ZNF451, ZNF512B, ZNF654, ZP4, ZZEF1
Column: 1471-213X-11-20-S5.XLS-Sheet1-Unnamed_2
Caption: in preingression epiblast (excluding the primitive streak) of control embryos versus embryos treated with SU**5**  Additional file 5Table S4 List of genes downregulated or upregulated in the preingression epiblast by LY294002 treatment  Click here for file

Genes (44): ATF3, ATF4, CDX4, CER1, CFC1, DLL1, DLX1, DUSP6, EDNRB, ELK3, EOMES, EPHA1, ETV1, ETV4, EVX1, FGF18, FGF3, FGF4, FGF8, FZD7, HDAC7, HDAC8, IL17RD, JAZF1, NET1, NOTCH1, PDGFRA, POU3F1, ROR1, SNAI2, SNW1, SPRED2, SPRY1, SPRY2, SPRY3, TBX4, TBX6, TBXT, TLX3, WNT3, WNT5B, WNT8A, XBP1, ZIC3
Column: 1471-213X-11-20.nxml--Gene_Name

Genes (912): ABCD2, ABCF3, ABCG2, ABHD5, ACAT1, ACOT8, ACOX1, ACOX2, ACSL4, ACTC1, ACTR1A, ACTR3, ACYP1, ADAMTS17, ADAMTS6, ADRM1, ADSL, AFAP1, AGA, AGRN, AGXT2, AHCY, AHSA1, AIG1, AK2, AKAP7, AKAP8L, AKR1A1, AKT3, ALDH1L2, ALDH5A1, ALDH7A1, AMFR, AMMECR1, ANKHD1, ANKRD13C, ANKRD31, ANKRD49, ANTXR2, ANXA6, AP1S2, AP1S3, APCDD1, ARF1, ARF6, ARHGAP18, ARHGAP21, ARHGEF12, ARIH2, ARL6IP1, ARPC2, ASB4, ASB9, ASF1A, ATAD1, ATF3, ATIC, ATP11B, ATP2A2, ATP2B1, ATP5MF, ATP5PD, ATP5PO, ATP6V0D1, ATP6V0E1, ATP6V0E2, ATP6V1G1, ATP7A, ATRX, AZIN1, B3GNT5, B3GNT7, B4GALT7, BACH1, BAG2, BASP1, BBX, BCAR1, BCL2L13, BMP2K, BRD2, BRWD1, BTAF1, BTBD8, BTF3, BUB3, BZW1, BZW2, C1QBP, CA2, CAB39L, CAND1, CAPRIN1, CAPRIN2, CAPSL, CARHSP1, CASP3, CAST, CBLL1, CBS, CBX3, CCAR1, CCDC126, CCDC88A, CCDC88C, CCDC90B, CCNC, CCND1, CCNE1, CCNH, CCNL1, CD8B, CD99, CDC42BPA, CDC42BPB, CDCA7, CDH11, CDK8, CDX1, CDX4, CEBPG, CENPF, CENPI, CENPL, CEP152, CEP70, CER1, CERKL, CERT1, CFC1, CHCHD1, CHD1, CHD2, CHGB, CHMP4B, CHODL, CHRNB3, CISD1, CKAP5, CLASP2, CLEC3B, CLSPN, CLSTN1, CLTCL1, CNBP, CNOT10, CNOT7, CNTN2, COIL, COL15A1, COMMD2, COMMD5, COMMD8, COQ2, COQ3, COQ7, COX6A1, COX7A2L, CPNE3, CPOX, CPSF4, CRABP1, CREBBP, CRMP1, CRY1, CSE1L, CSPP1, CSRNP1, CSTA, CSTF1, CTDSPL, CTH, CTSC, CTSL, CTTN, CUL4B, CUL5, CWC27, CXCL14, CXCR4, CYB5A, CYP20A1, CYP26A1, CYP27C1, CYP51A1, DACT2, DAD1, DBT, DCAF1, DCAF5, DCAF7, DCTD, DCTN6, DCXR, DDR2, DDX46, DDX47, DENND2C, DENR, DERL2, DGCR8, DHCR7, DHODH, DHRS7, DHTKD1, DHX29, DIAPH3, DLAT, DLG1, DLGAP5, DLL1, DMD, DNAAF4, DNAJB4, DNAJC15, DNAJC19, DNAJC2, DNALI1, DNER, DOCK9, DPH5, DR1, DUS3L, DUSP5, DUSP6, DUT, EAPP, EBNA1BP2, EDF1, EDNRB, EEA1, EEF1A2, EEF1E1, EEF2, EI24, EIF2AK1, EIF4A2, EIF4EBP1, EIF4G2, EIF5B, ELMOD1, ELOC, EMC8, EMG1, ENDOG, ENOPH1, EOGT, EOMES, EPCAM, EPDR1, EPHA1, EPHA5, ERCC3, ERGIC3, ERI3, ERP44, ESRP1, ESRRG, ETV1, ETV4, EVX1, EXOC1, EXOSC3, EXOSC7, EXT1, EZH2, F2RL1, F3, FABP7, FAM20C, FANCC, FASTKD2, FASTKD5, FBLN2, FBP1, FBXO33, FEZF2, FGF18, FGF3, FKBP1B, FKBP7, FNBP1L, FTH1, FUNDC1, FXN, FZD1, FZD10, GAD1, GADD45A, GAK, GAL, GAPDH, GART, GATAD1, GATD1, GBE1, GBF1, GCC2, GCLM, GDF10, GDI2, GEMIN5, GEMIN6, GFPT2, GGPS1, GJA1, GKAP1, GLRX5, GLUL, GMDS, GMIP, GMPS, GNAL, GNL3, GNPDA1, GOLGA3, GOLGA4, GOLT1B, GOT2, GPC4, GPN3, GPR180, GPX4, GRB2, GSDME, GSTK1, GSTO1, GUK1, H1-2, HACD3, HADHB, HAPLN1, HAUS2, HBA2, HDAC8, HDDC2, HDGFL3, HEATR1, HECTD1, HELLS, HELZ, HEMK2, HERPUD1, HERPUD2, HESX1, HIF1A, HINT1, HMGA2, HMGN1, HMGXB4, HNRNPLL, HOXA6, HOXB5, HOXB8, HPRT1, HSP90AB1, HTATIP2, IAH1, IBTK, ICA1, ID1, IDH1, IFNAR1, IFT88, IGFBP2, IGFBP5, IL17RD, ILK, IMMT, IQCC, IQCH, ITGA6, ITM2A, ITM2B, ITPA, ITPK1, IVNS1ABP, JADE2, JMJD1C, JPT1, KALRN, KAT2A, KAT6A, KATNA1, KCNMA1, KCTD1, KCTD2, KCTD20, KDM1A, KDR, KIF14, KIF15, KIF16B, KIF5B, KLF5, KLHL5, KNL1, KPNA2, KTN1, LAMA1, LAMTOR3, LARP4B, LCA5, LCMT2, LCT, LDB2, LDHA, LEMD2, LEPROT, LEPROTL1, LETM1, LIN28A, LINGO1, LITAF, LPAR6, LPCAT3, LRPAP1, LRRC28, LRRC47, LRRC59, LRRC8D, LSM5, LTN1, LUZP1, LY6E, LYAR, LYPLAL1, LYSMD2, LZTFL1, MACROH2A2, MAD2L1BP, MAFF, MAGOH, MAL2, MAP2K2, MAP4K4, MAPK11, MAPK12, MCM2, MCM4, MCM5, MCRS1, MDH2, MDN1, ME1, MED1, MED16, MED31, MEIS2, MELTF, METTL5, MFGE8, MGAT5, MICU2, MMAB, MOCS2, MOXD1, MPZL2, MRM2, MRPL13, MRPL17, MRPL18, MRPL2, MRPL44, MRPL50, MRPL57, MRPL58, MRPS14, MRPS17, MRPS21, MRPS33, MRPS34, MRPS35, MRTO4, MSH2, MSH4, MSH6, MTIF3, MTRF1, MXRA7, MYBL2, MYC, MYCBP2, MYCN, MYH10, MYH9, MYL3, MYL9, MYNN, MYO9B, NARS2, NAV2, NCKAP1, NDFIP1, NDRG1, NDUFA11, NDUFA2, NDUFA7, NDUFA8, NDUFAB1, NDUFAF2, NDUFB10, NDUFB3, NDUFB5, NDUFB6, NDUFB8, NDUFB9, NDUFC2, NDUFS6, NDUFV3, NECAB1, NEK1, NF1, NFRKB, NFU1, NFX1, NID2, NIPBL, NIT2, NKTR, NME3, NOL11, NOL7, NOL8, NOTCH1, NOXO1, NPM1, NPM3, NR6A1, NSD3, NSDHL, NSMCE4A, NSRP1, NUB1, NUDT14, NUDT16L1, NUDT9, NUP43, NUP62, OIP5, OLFML3, OSBPL11, OSBPL5, OTUD6B, OXNAD1, P4HB, PAICS, PALD1, PANX1, PAQR3, PARD3B, PARG, PARVB, PATZ1, PAWR, PBK, PCBP2, PCID2, PCM1, PCMTD2, PCP4, PCSK6, PDAP1, PDCD4, PDCD5, PDE10A, PDE6D, PDIA3, PDK3, PER2, PGK1, PGM1, PGRMC1, PHACTR4, PHTF2, PHYH, PIGL, PIGS, PITX2, PIWIL1, PLAU, PLEKHA7, PLEKHB1, PLPP3, PLXNA1, POFUT3, POLR1F, POLR2D, POLR2E, POLR2H, POLR2L, POP4, POPDC1, POU2F1, POU3F1, PPFIA1, PPIB, PPIE, PPIG, PPIH, PPM1A, PPP1CC, PPP2CB, PPP2R5C, PPP3R1, PPP4R3A, PRDX1, PRDX3, PRELID1, PRKAR1A, PRKRIP1, PRMT3, PROS1, PRR5, PRRG4, PRTG, PSAT1, PSMA7, PSMB1, PSMB2, PSMB3, PSMC1, PSMD10, PSMD6, PTGR3, PTMS, PTN, PTP4A1, PTP4A2, PTPN1, PTPN12, PTPRG, PTPRJ, PTRH2, PVALB, PWWP2B, PXYLP1, PYCR2, RAB11B, RAB20, RAB32, RAB33A, RAB36, RAB40C, RABGAP1, RAD54L, RALGAPA1, RAN, RAP1B, RASA1, RASGRP3, RB1, RBBP4, RBBP6, RBM12, RBM33, RECQL5, REST, REXO1, REXO2, RHEB, RHOB, RHOQ, RIC3, RIC8B, RIF1, RIOK1, RNF130, RNF151, RNF214, RO60, ROCK1, ROCK2, ROR1, RPAP3, RPL12, RPL13, RPL17, RPL18A, RPL23A, RPL27, RPL31, RPL35, RPL35A, RPL5, RPL8, RPLP0, RPN2, RPP14, RPP30, RPS2, RPS20, RPS27A, RPS27L, RPS29, RPS4X, RPSA, RRAGA, RRBP1, RRM2, RRP15, RSU1, RTCA, RUVBL1, RXYLT1, RYK, SALL3, SAP30, SART3, SAT1, SAV1, SCAF11, SCD5, SCG2, SCHIP1, SDC4, SDHD, SEC61A1, SEC61G, SECISBP2, SELENON, SEMA6A, SERPINH1, SF3A2, SF3B1, SFSWAP, SGK1, SH3YL1, SHANK2, SIAH1, SIVA1, SKIL, SLBP, SLC12A3, SLC16A1, SLC16A3, SLC19A1, SLC25A28, SLC29A1, SLC2A3, SLC30A1, SLC31A1, SLC35B1, SLC35E2B, SLC35E3, SLC37A4, SLC39A6, SLC39A9, SLC67A2, SLC7A1, SMARCE1, SMC2, SMC6, SNF8, SNRNP200, SNRNP40, SNRPB, SNRPD1, SNX3, SNX4, SOAT1, SOD1, SOX11, SOX3, SPAG9, SPAM1, SPARC, SPC25, SPCS1, SPEN, SPRED2, SPRY1, SPRY2, SPRY3, SPTBN1, SPTLC2, SREBF2, SREK1, SRPK2, SRSF2, SS18L2, SSBP1, SSNA1, SSR2, SUMO1, SUMO3, SUPT6H, SVIL, SYF2, TATDN3, TBC1D14, TBCA, TBL1X, TBPL1, TBXT, TDG, TDP1, TERF2, TERT, TET1, TFB1M, TFB2M, TFG, TFRC, TGFB2, THOC2, THOC5, THRB, TIMM23, TIPRL, TJP1, TLK1, TLL1, TM2D2, TMC6, TMED5, TMEM60, TMPRSS9, TNNC1, TNNT3, TNPO3, TOMM20, TOP1, TOP2A, TOP2B, TP53BP1, TP53RK, TPI1, TPT1, TRAF7, TRAM1, TRAPPC4, TRIM24, TRIP11, TRIP13, TRPM7, TRUB1, TSC22D1, TSN, TSPAN12, TSPO, TST, TTC3, TTLL10, TTLL12, TTLL2, TTLL7, TUBA1B, TUBA1C, TWIST1, TXN, TXNL1, UACA, UBE2D2, UBE2V1, UBFD1, UBP1, UBQLN1, UBXN6, UNC50, UPF2, USP10, USP3, USP34, USP40, UTP11, UTP20, VAPB, VAV3, VAX1, VCAN, VEGFA, VPS11, VPS13D, VPS16, WAC, WASHC3, WASL, WDR1, WDR5, WDR89, WDTC1, WFIKKN2, WIPI1, WNK1, WNK2, WNT5A, WSB2, WTAP, WWC3, XBP1, XPO5, XPR1, YPEL2, YTHDF3, YWHAB, ZBTB35, ZC3H14, ZC3H15, ZDHHC6, ZHX2, ZMYND11, ZNF106, ZNF280D, ZNF318, ZNF335, ZNF407, ZNF462, ZNF598, ZNF706, ZNF777, ZYX
Column: 1471-213X-11-20-S4.XLS-Sheet1-Unnamed_2
Caption: in preingression epiblast (excluding the primitive streak) of control embryos versus embryos treated with SU5**4**  Additional file 4Table S3 List of genes downregulated or upregulated in the preingression epiblast by U0126 treatment  Click here for file

Genes (425): AARS1, ABCF2, ACER3, ACOX1, ADAM12, AFAP1, AGRN, AHCY, AKT3, ALCAM, ALKBH4, AMOT, AMOTL2, AP1S3, APPL1, ARAP3, ARHGAP18, ARHGAP29, ARHGEF17, ARID1A, ARL2BP, ARPC4, ASF1A, ASTL, ATF3, ATF4, ATN1, ATOX1, ATP13A1, ATP2B1, ATP5ME, ATP5MF, ATP6V0D2, ATPAF2, AXIN1, AXIN2, BBOX1, BCCIP, BLK, BLOC1S5, BRD2, BTG2, BTN1A1, BUB3, BYSL, CA2, CA5B, CACYBP, CAMLG, CAPRIN2, CASP3, CAVIN2, CBR4, CBX2, CCND1, CD40LG, CD8B, CDH11, CDH7, CEP85, CER1, CETN1, CFC1, CHCHD3, CHGA, CHMP5, CHST4, CKAP2L, CLMN, CLXN, CMTM8, CNBP, CNTN2, COL1A2, COTL1, COX7A2L, COXFA4, CRABP1, CRIP2, CSMD1, CTSB, CTSL, CUEDC2, CXCL14, CXXC5, DBI, DBNDD2, DDR2, DECR1, DEPDC5, DERL2, DHRS3, DHX35, DIRAS2, DLG1, DLL1, DLX1, DNAJC17, DNMT3A, DNMT3B, DPM2, DPYSL3, DRD3, DSP, DUS2, DUS3L, DUSP6, DYNLT1, EBNA1BP2, EDNRB, EEF1A2, EIF1, EIF3A, EIF4A2, EIF4E2, EIF4G2, ELMO3, ELOVL5, EOGT, EOMES, EPDR1, EPHA1, ESRRG, ETNK1, ETV1, EXT1, F8, FABP3, FABP5, FABP7, FAF2, FANCI, FANCL, FBF1, FBXL5, FCF1, FGF18, FGF19, FGF4, FRMD5, FSCN1, FUT9, FZD7, GAL, GAPDH, GFPT2, GJA1, GLO1, GNAI2, GNG5, GPC4, GPR39, GRHL3, GSTK1, GTF2A2, HADHA, HARS2, HBA2, HDDC2, HEATR1, HEXB, HINT1, HOMER3, HOXB8, HPRT1, HS1BP3, HS6ST2, HSBP1, HTR5A, HYAL2, ID1, IFT52, IGF2BP1, IL17RD, IMPACT, ITGA6, JADE2, JAZF1, JPT1, KAT2A, KCNK5, KCNMA1, KCTD20, KIF1B, KIFC3, KLC4, KLF5, KMT2C, LIN28A, LONP1, LSM8, LYPLA2, MAGOH, MAK16, MAOB, MAP1LC3A, MAPK8, MCM5, MDM4, MED21, MED31, METRNL, METTL8, MEX3D, MGST1, MKI67, MKX, MRPL14, MRPL19, MRPL21, MRPL23, MRPL27, MRPS17, MRPS21, MRPS27, MSRA, MTCH2, MTHFR, MYBBP1A, MYH9, MYL9, MYO1C, MYO1F, NACA, NACAD, NAV2, NCAPH2, NCOR1, NDUFA1, NDUFA5, NDUFB4, NDUFB9, NDUFS6, NET1, NF2, NHERF2, NKX2-6, NOCT, NOTCH1, NOTUM, NOX3, NOXO1, NPRL2, NTAN1, NTN4, NUAK1, NUCKS1, NUDC, NUDT2, NUP62, OAZ1, OR5AS1, OSBPL5, OTOP3, PALD1, PARG, PBK, PCGF5, PCSK6, PDCD6, PDGFB, PDIA6, PDRG1, PDSS2, PEAK1, PFDN1, PGM1, PHC1, PHPT1, PIGP, PKM, PLEKHA5, PLK3, PLPP3, PNRC2, POLB, POLR2F, POLR2H, POU3F1, PPA1, PPID, PPIH, PPP2R1B, PRMT8, PRPF38A, PSAT1, PSMA7, PSMB4, PSMC5, PSMG2, PTS, PTTG1, PUSL1, PXDN, PYCR2, R3HCC1, RAB43, RAB9A, RACK1, RAD1, RCCD1, RHOA, RHOB, RHOBTB2, RHPN2, RIF1, RNF169, RNPS1, ROR1, RPL14, RPL23, RPL24, RPL26L1, RPL31, RPL32, RPL35A, RPL38, RPL5, RPL7, RPS11, RPS16, RPS20, RPS21, RPS25, RPS27L, RPS4X, RPS8, RPSA, RRBP1, RSU1, RTN3, RWDD4, SAR1A, SARM1, SAT1, SCD5, SCG2, SCN1A, SCP2, SDAD1, SDC4, SEC61B, SELENOK, SEMA3A, SF3B4, SKIC8, SLC16A1, SLC1A4, SLC26A5, SLC34A2, SLC35B1, SLC7A1, SLC7A11, SMYD2, SNRNP200, SNTB1, SOX4, SOX7, SOX9, SPCS1, SPECC1, SPOCK3, SPRED2, SPRY1, SPRY2, SSR2, SSR3, SSRP1, STARD13, STC2, TBC1D14, TBC1D22B, TBX4, TBX6, TBXT, TCF3, TCP11L2, TDRD9, TEAD1, TESK2, TIMM44, TIPIN, TLX3, TMA7, TMBIM4, TMEFF2, TMEM35A, TNNC1, TNPO3, TNS1, TOMM7, TP73, TPP1, TPRKB, TRAPPC2L, TRPM7, TSNAX, TSPAN1, TSPAN13, TTN, TUBA1C, TUBA3D, UBE2T, UBR4, UCHL3, UFD1, UGDH, UGT8, UROD, VCAN, VEGFA, VPS13D, VPS37B, VPS37C, VPS54, VTN, WARS2, WDR33, WDR4, WIPI1, WNT5B, WNT8A, ZDHHC9, ZFYVE19, ZGPAT
Column: 1471-213X-11-20-S3.XLS-Sheet1-Unnamed_2
Caption: control embryos versus embryos treated with SU5402, U0126, or LY294002 (Table 1; Additional files **3**)  Additional file 3Table S2 List of genes downregulated or upregulated in the preingression epiblast by SU5402 treatment  Click here for file

Genes (17): CDH1, DLL1, EDNRB, EOMES, EPHA1, ETV1, ETV4, EVX1, FGF4, FGF8, HMBS, NOTCH1, SNAI2, SPRY1, TBX6, WNT5B, WNT8A
Column: 1471-213X-11-20-S7.XLS-Sheet1-Additional_File_7_Table_S5
Caption: for primer design, primer sequences, and PCR product lengths are provided in Additional file **7**  Additional file 7Table S5 Primer sequences used for realtime RT-PCR validation  Click here for file

Paper: PMC3071786
